Source: Rummagene, which extracts columns of genes from supplementary tables. Genes are given as human symbols even where the study used another organism, and not in the table's order.

Genes (7): BGLAP, CD80, CD86, MRC1, PECAM1, SPP1, VEGFA
Column: main.nxml-Table_1-Gene; mmc1.docx-0-Gene

Paper: PMC11997343
